Paper: PMC12319250
Gene lists read by software from the paper's tables and supplementary files (Rummagene). Names were converted to human gene symbols, whatever the organism studied; row order is not kept.

Column: main.nxml-Table_3-Gene
Genes (10): ABCB1, ABCC2, CYP2D6, CYP3A4, DPYD, SLC15A2, SLC22A1, SLCO1B3, UGT1A1, VKORC1

Column: main.nxml-Table_4-Gene
Genes (11): ABCC2, CYP1A2, CYP2B6, CYP2C19, CYP2D6, CYP3A4, DPYD, SLC15A2, SLCO1B3, UGT1A1, VKORC1
